Gene lists read by software from the paper's tables and supplementary files (Rummagene). Names were converted to human gene symbols, whatever the organism studied; row order is not kept.

Genes (6): CCL18, CXCL8, GTPBP1, JAG2, PRELID1, PTGER4
Column: 12886_2022_Article_2723.nxml--Unnamed_0
Caption: A total of **3**  The six-immune-related signature identified from multivariate Cox analysisGene symbolJAG2CCL18PRELID1CXCL8PTGER4GTPBP1

Paper: PMC9809105
